Paper: PMC7500026
Source: Rummagene, which extracts columns of genes from supplementary tables. Genes are given as human symbols even where the study used another organism, and not in the table's order.

Column: 12920_2020_763_MOESM1_ESM.xls-Pat1-Gene
Caption: variants of genes that were previously shown to be associated with PGLs/PCCs: VHL, SDHx, NF**1**  Additional file 1. Pathogenic/likely pathogenic variants identified in the patients with vagal paragangliomas. (XLS 339 kb)
Genes (81): DENND6B, SNX30, HYDIN, IGSF10, CIAO1, CPAP, FBN2, FER1L6, CD109, TNFAIP6, ATP8B2, HKDC1, HSPG2, MT1E, SLC45A4, CD83, CAPN7, RUNX2, FSCB, PCDHB11, ANKRD53, BBS10, ADAMTS2, CLHC1, GPR146, CHRNB4, PDZD2, PLEC, ENPP7, FREM2, SPAG17, NDUFB5, H1-2, CTSF, ADAMTS7, FRMD4B, POMT2, EFCAB5, ZSWIM8, CYSLTR2, OR9I1, EPS8, FHL3, PTAR1, SND1, CNGA4, PARD3B, SLC37A1, EFHC1, CSMD2, KIF2B, TERB2, VWA3A, TMEM181, CD34, HPS1, EFCAB6, SLX9, SLMAP, UBA7, MTHFSD, UNC45B, PLS1, SLC13A2, GPX2, UTS2R, SOAT2, SCN9A, SLC18B1, PIGS, NUP58, CFAP57, KIAA1217, AAAS, NPHP3, ACOXL, SIDT1, ZNF215, MAN2C1, NME4, FBP2

Column: 12920_2020_763_MOESM1_ESM.xls-Pat2-Gene
Genes (63): TTC28, TMED5, MRGPRX4, BLTP2, LIPC, GSS, DNAH12, AVPR1A, NTHL1, AK8, RXFP1, MFF, CEP57, ADAMTS20, CFHR3, OR6N1, SLC38A8, NEK6, PCNX2, MTMR2, TSC1, DNAH10, SLIT2, MMP10, POFUT3, NPLOC4, NHERF1, PEAK1, ARNT, ZNF875, POLD3, CACNA1G, TNS4, AMPH, UBA5, SPECC1L, PCDHGA3, PTPRO, ANK1, B3GAT3, NOTCH1, EHD2, RGL1, CFAP46, IGFN1, HAPLN3, SLC22A10, IL24, SH3RF1, MYH8, SLC10A2, PDHA2, FARP2, SVOPL, FAM217A, SDHB, APC2, MYH4, NTMT2, DYSF, ATP10A, DNAAF1, XIRP1

Column: 12920_2020_763_MOESM1_ESM.xls-Pat3-Gene
Genes (65): RHEX, TGM7, ELL, AKAP8, BLOC1S3, COL19A1, ABCD4, PDIA2, PDS5B, CYP4B1, MTG2, TIAM1, MRPS11, SDHAF3, SMYD1, VIM, BHLHE40, ZNF91, NCOR2, PANK4, PWWP2B, TTC31, CLEC16A, AGBL1, FSIP2, APC2, RBAK, SPATA13, SLCO1C1, C1orf94, NHLRC3, CPA2, CSMD2, TARBP1, KIRREL2, SLC26A4, GSTM5, LLGL2, TTLL9, SDHAF4, ENPP7, NPR1, PGCKA1, GARRE1, SLC22A5, PSMG1, OPTC, SPTBN5, PIP4K2B, SART1, AGBL3, OR4E2, SETD1B, SEC31B, KRT25, ITGB6, OBSCN, THSD7B, CRNN, PKP4, FAT2, USH2A, MTERF2, BAIAP2L1, DCDC2B

Column: 12920_2020_763_MOESM1_ESM.xls-Pat4-Gene
Genes (65): AMBRA1, USP25, MYO18B, ESR1, PATZ1, ALOX5AP, SLC24A3, BBX, PPP2R3A, RYR1, KANK4, PDPR, FAT1, AP1M2, DDHD1, SH3TC2, KARS1, MAN2B2, PRKCI, MYO9B, DNASE2B, KCNJ1, ZNF100, SLC2A2, ACAD11, CNTROB, SYT15, ADAM32, DUXA, CEP131, CLCA4, ENOSF1, TRIM16, CAMSAP1, MTNR1B, OR5W2, ZFP82, PTPRZ1, MED26, FCN2, WIF1, SLC14A2, FSD1L, FRAS1, LPIN2, SAMD9L, TMEM192, IRF5, BSN, TXNDC5, CCDC12, SERPINA10, PCDHB4, P2RY1, RIC3, MGLL, TMEM62, RPE, NTF4, CHST4, ZNF462, AGFG2, ABCA13, MSC, NOSTRIN

Column: 12920_2020_763_MOESM1_ESM.xls-Pat5-Gene
Genes (68): TSHZ2, CENATAC, EVA1A, VLDLR, SH2D3C, FGFRL1, ACTB, ZNF599, TANC1, GUCA1C, OTUD6B, ITGA11, PRKCD, HSPA12B, GYG1, PBRM1, TAF4, WDR64, GOT1L1, C8orf58, SLC12A9, NCLN, SLC25A40, DOC2B, TENM3, ERCC4, LGR5, SYNJ2, MIB1, TBX6, ELAPOR2, ACAD11, LTBP1, VPS45, ECRG4, PDHA2, TRIM42, DDX60, LRTOMT, ADAMTS17, ATP2A1, SDHAF4, POLM, HINT1, DDX21, GBP5, PTPA, FABP9, PSMB11, SDHB, WBP2NL, PLEKHG4B, SPECC1, SI, IDH2, NXPE1, MPST, DDX60L, MRO, ANKRD52, PRAG1, CD248, GALNT5, VPS13B, DHX33, TNS3, LRP1B, TGM3

Column: 12920_2020_763_MOESM1_ESM.xls-Pat6-Gene
Genes (57): AGBL3, LRP1, FAM227B, ZNF599, ATP1A4, STARD10, SERTAD4, CAPS2, SDHD, CCDC191, DNAAF1, SLC26A11, ALPK2, ITSN2, SLC19A3, ZNF100, SHANK2, TTC3, CFAP100, ADGRV1, PCDHGA9, KRT38, TMOD4, CCDC7, ROS1, APLP1, NEK6, DAPK2, CALML4, MICAL3, DHX57, SYTL2, FYB2, MAP2, LPCAT2, ARPC5, CCDC15, RSPO4, TFB1M, TSC1, SETD3, SERPINA12, ABCB4, ALDH16A1, NT5DC3, SLC7A4, LHX8, PLXNA4, CLCN1, NDUFB3, CFAP91, NDUFS4, LPIN2, CERS5, SPHKAP, INA, KIF26A

Column: 12920_2020_763_MOESM1_ESM.xls-Pat7-Gene
Genes (62): FAT3, ABCD4, MCMDC2, GNA13, HDGFL2, CNKSR1, SNX9, FAM169A, C10orf88, IFI35, UGT2B15, GRIN1, MC1R, PCM1, C8B, NUP155, KATNAL2, GAK, CRB3, DBH, KCTD18, CLEC16A, SREK1, TM7SF2, STK11IP, CAPZA3, UBR5, TNS1, LRIF1, KCNG4, ZNF599, KIF26B, NR4A1, FAT2, CCDC18, COLEC12, BMP10, SH3TC1, ATG4C, SACK1A, ABI3, BLZF1, SEPTIN10, ZNF25, ATP1A4, MACF1, OR2F2, ADGRF3, MRGPRX1, PIK3C2G, SGK2, ISYNA1, VSIG10, DZIP1L, SDHB, SLC38A9, ZDHHC4, BHMT2, PATJ, ABCA3, PRMT2IP, CHD5

Column: 12920_2020_763_MOESM1_ESM.xls-Pat8-Gene
Genes (62): PRSS50, USH2A, KLHL32, CHEK2, CATSPERB, TMEM253, TES, SEC14L4, OR1M1, HPS6, PKD2L1, TGM7, SLC22A5, HKDC1, SPMIP7, ABCC1, NKTR, OR13C4, CEP170B, TRPM7, SLC26A9, SDHD, TUT1, RBIS, ABCA7, PLEKHA5, COX6B2, ERCC6, SIGLEC1, CTSW, OR2T11, ILDR1, C1orf141, PLBD1, ZNF598, MAP2, CDH8, ZBTB24, MDN1, PDPR, CA13, ZNF599, C1orf116, SYT15, ACAN, HADH, SHANK2, MADD, DSG4, COL4A1, FAM169A, TTN, CUBN, MS4A14, PSMC3IP, CCDC15, LCTL, ANAPC5, KIAA0319L, ALDH1L1, TLL1, SPINK5
